Paper: PMC9846177
Gene lists read by software from the paper's tables and supplementary files (Rummagene). Names were converted to human gene symbols, whatever the organism studied; row order is not kept.

Column: Table_1.docx-0-Genes
Caption: CASP1, CDKN1A, CDKN2A, and β-actin in cell samples using the gene-specific primers shown in **Supplementary Table S1**  Click here for additional data file
Genes (6): TP53 CASP1 CASP3 CDKN2A CCL2 CDKN1A
